Paper: PMC6181917
Gene lists read by software from the paper's tables and supplementary files (Rummagene). Names were converted to human gene symbols, whatever the organism studied; row order is not kept.

Column: 41598_2018_33078_MOESM4_ESM.xlsx-Heart-Unnamed_7
Caption: spanning 3,580 genes were located exclusively in one tissue (Fig. 7A,B and Supplementary Data **S1**)  Dataset 1
Genes (340): AGPAT5, MADD, PLEKHA7, PGAP4, ATP11B, RCBTB2, SLC12A7, SLC4A3, CORIN, AUTS2, NSUN4, SORBS1, MLIP, IFRD1, ANKRD6, CERKL, CEP63, ATP8B4, ASB15, OBSL1, SYCP2, PRR16, PPIP5K2, MYOCD, KIDINS220, YPEL1, CAMK2D, UBAP1, GSDME, ASB18, MGARP, PLPP4, MYH7B, FHIP1A, TBC1D31, PPP1R13L, TTLL1, RUNDC3B, TSPAN11, DMD, ACTBL2, DNAJA4, FNDC5, TMEM184B, AP1S3, ITGB1BP2, GLB1, ANK3, RORC, UNC13B, FRRS1, CNTN4, POPDC2, GPR143, KLHL4, NKX2-5, DAAM1, FAXC, POSTN, PPP3R1, IRAG1, ANXA9, FLNB, CRACDL, ALS2CL, CACNA1C, MPRIP, DYNC1I1, DCTN4, SEC16B, MAPK12, FAM184A, PPM1E, TTN, PDLIM5, RYR2, SLC25A3, CLASP1, NEBL, PTPRM, FRRS1L, CUL4A, ACTG1, STRADA, DRC8, PRUNE2, MFN2, EPB41L4B, MAN2A2, DHRS7C, SLC2A12, RBM24, PHOSPHO1, KCNJ5, KCNJ8, ATP8B3, CHN2, KALRN, PRMT8, EPB41L3, ENTREP1, STXBP6, AP1S2, MYCBP2, CUL7, SULF1, GRK3, TRIM55, INSC, DENND5B, ARMC2, RNF38, KCNJ3, ZNF576, RTN3, FNDC1, DDAH1, LDB3, NCAM1, ARHGAP23, CDC14A, SPAG6, TRPM4, BLZF1, SMTN, CA14, MINAR2, DMPK, MMD, TNNI3, ANKRD34B, PTPRF, ACTC1, MPPED2, PHKA2, ACSS1, FAM216A, CNNM4, TBC1D5, SH3GL2, MRM1, DNAJC13, WNK1, DNAH12, QRFPR, TRDN, FHOD3, LRRC72, SOBP, LZTS1, ARHGAP12, SLC25A11, SAP30, GYPC, XPNPEP1, PLAA, NEK1, SCN5A, ADARB1, KANK1, LMO7, ADCY4, NSF, BLOC1S2, GNAO1, ATG16L2, LRCH2, BBOF1, MCUR1, MCM3AP, PRKACB, USP45, IL11RA, SVIL, MACC1, RAET1E, OSBPL3, KLHL11, MALT1, DRC3, HENMT1, ABCC5, CCDC141, DOCK3, DRC1, USP6NL, RYR3, PLSCR5, WLS, LRRFIP2, KIF9, PPP2CB, CDON, FKTN, QSER1, ADAMTSL4, ANK2, SLC8A1, UNC13C, P3H4, SPATA13, TFRC, ERC1, NRAP, STARD3, ISOC2, EDA2R, MYBPC3, SGCG, SH3GL3, ATP6V0A2, ARHGAP28, MACF1, TEAD2, LARGE1, SCN3B, KCNIP2, CAMK2B, BOD1, PTS, SMIM5, NDUFAF5, LRRFIP1, IGSF21, STRN, ATP4B, FRMD4B, FAM133B, RBPMS, P2RX5, ZNF532, TIAM2, ABHD2, RBM20, MYO5C, CIMIP2B, STOX2, ARFGAP1, PACSIN1, EFR3B, ERN2, PPIP5K1, ELAVL2, PLEKHA5, SLC25A46, NMRK2, TAX1BP1, OBSCN, ZNRF2, THSD7B, CHRDL1, MBOAT1, STAU2, FRMD5, PPFIBP1, SLC38A1, ABLIM1, MANBA, SNX6, FER1L6, PPP1R12B, CDK18, TNNT2, RNF207, LAMA2, RASL12, RHOT1, ARL6, FERMT1, SNAP91, BBS5, PFKFB4, NAV2, CADPS, CCDC85A, NUDT3, CDC42BPA, CLIP1, FGF1, DZANK1, CACNB2, TAC1, PDP1, ITGA7, KCNH2, ATP5F1C, CINP, ECM1, MYLK3, RAPGEF1, NEXN, IDH3B, BMP7, RND2, MFSD6L, SLC9B2, NRCAM, CMKLR2, RALGAPA2, FERMT2, LETMD1, CAST, MAGI1, FAIM, SYN1, RGS8, PKP4, CHRM2, ARL3, RASGEF1A, HOMER2, ADAMTS7, TRAF2, SEPTIN8, ABCC8, HMGN3, GNAT3, TARBP1, EPS15L1, SPTAN1, RCOR2, PHLDB2, KCNMB2, AAK1, TRIM45, RGS6, SORBS2, ADAMTS19, PHLDB1, CFAP47, ABI2, TECRL, IL4R, ATP13A5, SLMAP, EPN3, DLG4, CKMT2, CRHR2, BAK1

Column: 41598_2018_33078_MOESM4_ESM.xlsx-Kidney-Unnamed_7
Caption: spanning 3,580 genes were located exclusively in one tissue (Fig. 7A,B and Supplementary Data **S1**)  Dataset 1
Genes (833): PLEKHA7, TSPAN5, GHRHR, PPP1R36, SIPA1L2, CFAP210, NRK, FAM81A, ANO3, GRHL2, ZNF467, CNTNAP5, NR2E1, PLEKHG3, WIPI2, MCTP1, STRA6, ALDH8A1, BMPR1B, KIAA1549, EPB41, SH3BP4, SARDH, FAM222B, IL17RA, FMO4, DAB1, SORBS1, IGSF9B, KIAA1328, ZNF862, LAMA3, SLC17A3, INSRR, UPB1, SMUG1, ZNF827, TLL1, MYL9, MCCD1, CEP126, GRAMD1B, DUOX1, ENOSF1, KLHDC7A, KLHL36, KSR1, CRB2, CRACD, PPP1R42, ANO9, MYO6, FAM169A, PHACTR4, STEAP2, RANBP3L, MEI4, RPH3A, LRRC73, MEIS2, PRUNE2, SASH1, RGS12, STK33, SLK, SLC26A4, DZIP1L, SLC16A2, MYO10, SYNE4, LRRC32, MEGF11, CARMIL1, MORN4, LMNTD1, SHF, RPH3AL, LTBP1, ADAMTS16, PDGFA, CA12, RIPOR3, CA10, FBXO10, CFAP221, CRYL1, HCRTR1, PACC1, MCF2, DEUP1, PDZK1, SGMS1, SYTL2, LAMC3, CEMIP, EFCAB6, PKLR, PROM2, IYD, SLC16A6, EXOC3L1, GGACT, TFEC, RALYL, PFN2, PIK3R2, CACNA2D3, PATJ, ERBB4, DTNB, RGL2, SIM2, HOOK2, KCNH2, ATP1A1, ZMAT1, BDKRB2, PKHD1, ERBB2, SERPINB12, EVC, TSPAN33, TRPM6, KIF3B, RIMS3, GCDH, NAV2, ZSWIM1, CGN, TMEM44, PACRG, LARGE2, ACAN, APBB2, HPSE, SLC28A1, PAX8, ANKRD28, NTNG2, PRKG2, MINDY4, ACMSD, SLC7A9, LEF1, KANSL1L, CNGA3, STX1A, HOXB6, TMC4, SLC6A6, CACNB3, SIDT1, MGAM, ANKS6, GRID1, SAMD10, EVA1A, CDHR2, KHK, HEPACAM2, ACBD4, LRRIQ1, ZNF707, MYO7B, EHF, NIT1, BLTP1, BAIAP3, SLC26A1, STRBP, CSAD, MTCL1, HOXA3, KLHL3, SLC14A1, ST3GAL3, KIF6, IP6K2, DSCAM, ZFAT, ADGRL3, PLA2G7, SUN3, NQO1, GPAM, CA5B, CAMSAP3, CHKA, ARL15, AVPR2, ITGAX, GPR137B, ANKEF1, IL4R, CLPTM1, ZBTB38, TTC8, ZFYVE16, PRSS12, SCG5, STEAP1, DGKQ, AGRN, PC, TLL2, ITSN1, SPTAN1, CNKSR1, RFTN1, KCP, EPHA7, SLC16A4, CDHR5, DPEP1, PTGR2, GTF2IRD1, DCDC1, KIF3A, NPHS1, NSD2, ZHX3, MORN3, SLC2A11, TUBAL3, HOXD3, SRCIN1, LINS1, RBM15, SH3YL1, EPS8L1, FBXL2, DYNC2I1, SLC44A4, PIWIL3, SLC26A2, PLXNB1, LDLRAD1, PAQR5, FRK, KL, PALM, VWA2, KLK15, COL4A4, EPB41L4A, MYRF, SLC6A20, HDAC6, SPINT1, GOLGA4, ELMOD1, NCALD, WDR86, BEND7, ILKAP, RASSF6, CHRM3, MOK, GRB7, ENPP6, S100Z, CADM2, KCNJ16, MLF1, SLC4A1, SPATA17, CT55, GJA5, STAG3, POLR2E, RSPH9, ATP12A, LRRC23, MYRFL, TMEM91, ZNF462, ERICH3, BEND5, ACP3, SLCO4C1, TMEM207, ADGRV1, NUAK2, SCNN1G, CTNNA2, ADCY1, ERICH2, TSPOAP1, CHRNB4, HNF1B, FBF1, TIAM1, UBE2U, ZNF385B, RPL30, GGT5, RHPN1, PCSK4, SLC35F2, CNKSR3, SBF1, LGR5, CPVL, DLK2, SLC27A3, CFAP126, KIAA1191, NECTIN4, TMEM9, UNC5B, TBC1D30, GLIS3, DNAAF6, LRP4, KIF21A, GRHPR, PPFIA4, TRIM50, FNBP1, MORN1, ADD1, COPZ2, GPX3, NAALAD2, MTRR, SLC6A12, OSBPL8, PEG3, HOXA6, TOPAZ1, L2HGDH, CNTNAP2, MAPK10, ITGA3, CFAP69, PARD6A, AGBL2, SH3BGRL2, WIF1, PTPRF, PLEKHA6, SLC12A7, NPNT, HOXC6, SLIT2, SZRD1, GPAT2, TRPV4, SUGCT, SMOC2, FAT1, CLDN16, LRP2BP, ADM, CLDN10, SIM1, VWF, PM20D2, NOX4, TPD52L1, RFFL, HSD11B1L, CSPP1, AFDN, RAB40B, OAT, CCDC148, NEDD4L, CEACAM16, CRB3, JAML, PTPN13, EMID1, NUMB, KCNJ1, ANO4, HPGDS, MYMK, MMP20, TMEM255B, PTPRD, NACAD, SLC4A5, RBM47, CHST9, DHH, TTC22, CTDSPL, CYS1, AHCYL2, TRPS1, KLHL32, SHROOM2, GRM8, WWC3, ECEL1, TMEM80, ENDOD1, ARSJ, DNAH12, SLC4A9, SLC34A3, B4GALNT3, STK36, MAGI2, CAP2, IFT43, SLC16A9, SLC66A2, PSME3, SYNE2, SACK1G, NUP62CL, TBC1D13, TFAP2B, NEK8, HOXC4, OLFM2, CDK20, COL4A6, UNC13D, IGSF5, ADGRF1, CDK3, DNM3, L3HYPDH, AP1M1, LYST, CACNA2D1, GLI1, ABAT, GLDN, EXOC3L2, PTPRU, FAM167A, NOXA1, SLC38A7, REC8, NUDT13, ZFAND2A, LRRC56, ABHD3, HUNK, MORN2, ANK2, RAPGEFL1, PPP1R13B, PLPP2, KYAT1, ASAP3, SCRN2, ZNF185, LRFN3, ANK3, SLC16A14, ITGB6, SLC8A1, BNC2, BBS1, ARMCX4, EML6, KIF23, ESRP1, ASTN2, BUB1B, CCDC158, SLC25A45, PRSS35, CPEB1, CNDP2, SLC22A4, GPNMB, ERBIN, MEIS3, TTLL10, CCDC138, SFTA2, UNC50, SEPTIN3, RAB25, INVS, ZNF70, HAO2, DLEC1, STK11IP, ACY1, ATP6V1C2, POU2AF3, PLEKHH1, KIF13B, PLCH1, TFCP2L1, SLC46A2, PKP4, SEL1L3, NINL, STK32B, ZNF454, SCNN1A, MATN2, YPEL2, QPRT, DRC9, DZANK1, ARHGAP8, ASPG, MAST4, PPFIA3, NALF1, SLC22A5, GABBR2, DNAH5, PCSK5, RIPPLY1, MAFG, SFXN2, TRAK1, MSRA, TACC1, KIF18A, CLSTN1, CALML4, MPPED2, SLC16A5, GPR137, FAM167B, GP2, ATF7IP2, KCND3, SLC5A9, SLC37A4, NLGN3, TMEM231, IFT54, ATP2B3, FBXW10B, AGTRAP, FGFR2, TMEM52B, COL4A3, LRRC34, CLDN19, ENTPD5, TLDC2, TMEM92, SUFU, RAP1GAP, CDH16, LURAP1, NALCN, TEAD1, LAMA5, DOC2B, SGK2, LLGL2, ELF5, ZNF346, SLC13A3, SLC45A3, VDR, MAK, LMNTD2, CACNA1I, METTL8, WDR17, RAB11FIP5, MYO1A, ANLN, ADAMTS17, LDHD, GRTP1, TRPM8, RTKN, NTN4, GAL3ST1, BICC1, JAKMIP2, LRRC49, KCNAB3, ACSM5, CNBD2, VWA5B1, HIPK4, BAIAP2L2, MUC4, TSPAN11, MUC20, CLYBL, RHOBTB1, CSRNP1, ABCA4, FAM184A, ASB9, TUFT1, HYKK, ANKRD66, CATSPERG, DNAAF3, DAB2, UPP2, NHS, HSD11B1, LZIC, FSIP1, LIMCH1, RBM46, OSBPL6, SMPDL3A, PAPLN, MECOM, MAP7, OVCH1, ARMCX1, TYRO3, CCDC24, UNC80, PCGF2, ADCY8, PDE4D, MYO5B, COL12A1, TAFA3, KIAA1614, BICDL1, ELMO3, DNAI4, ANKS4B, LRRC27, KIFC3, BMP6, CPEB2, ADGRG1, SULT1B1, PALS1, APLP2, KIF12, CCDC30, IFT140, CCDC83, ATL1, SDSL, TRPV5, UNC5D, MROH7, ST6GALNAC3, MTG2, TMEM108, EPB41L5, LYRM7, RIMKLB, SHISAL2A, PYROXD2, SULT4A1, DBNDD1, ZNF250, SH2D3A, SLC23A3, SLC9A4, NADSYN1, SULF2, FNDC5, MCF2L2, KIF17, CHDH, ARSG, SIPA1L3, GLIPR1L2, RSPH1, TEX11, GRAMD4, WDR45B, RYR3, CABLES1, OGDH, SLC15A2, HCFC2, DDR1, SLC4A4, MAPK15, TMEM150A, CLCN5, FREM1, SH3GL2, ANKRD6, TM4SF18, SGCB, FREM3, SSX2IP, BDH2, TRPV6, SYNGR1, SLC4A10, IQSEC2, PAICS, EPN3, COL28A1, GADL1, DRC4, SEMA3B, ATRNL1, VEPH1, PEBP4, CDC42BPG, DPYD, SLC16A13, WT1, AGBL5, TULP3, RASAL1, SLC22A2, DCAF11, IGSF11, SORCS3, ISOC2, SCAMP5, TMEM170A, ALDOA, MTMR11, SLC22A10, SLC5A12, GPR173, MAP3K9, DMTN, SLC25A53, TMPRSS2, CLSTN3, TMEM45B, AZIN2, CLCN3, ZNF214, ANKS1B, RENBP, FBXO24, RAB11FIP3, EFHC2, MRPL23, SELENON, LRRFIP2, GPR85, SPTBN5, WDR72, P2RY14, MAL2, ILDR1, LYPD6B, WNK1, NMNAT2, STK32A, TMEM59L, SCIN, PRDM15, PPP1R14D, BNIPL, NSUN7, CNTNAP1, CYFIP1, CBARP, CACNA1G, CUBN, CNNM2, ARHGEF28, ENKD1, ATP10B, TKFC, CFAP74, SLC5A11, RAB3B, GALNT11, SLC5A6, ADGB, ILDR2, TRAF4, ABCA7, SLC7A7, HHAT, THBS1, ATP6V0A4, APP, SMIM5, VSTM2B, FAM221A, ADAM12, SEC16B, RGL3, CACNA1D, SPIRE1, PTPN21, SLC7A8, NPL, PRICKLE4, ABO, CAMKV, VILL, MAPK4, BEX3, MAPT, DOCK3, PTGIR, PLA2R1, ATAT1, ENTPD3, CACNA1E, SPATA22, PPIL6, GK, EPB41L1, PGF, DDO, GRIP1, IGSF1, WDR31, VEGFB, NHERF4, FMNL3, HOXB3, TERF2, CATSPERZ, STX3, PMM1, ERV3-1, TLCD1, SLC25A27, CCDC181, PAPPA, DUSP4, SRD5A1, DNASE1, CGNL1, REEP6, CC2D2A, SLC44A3, TRIM29, SPNS2

Column: 41598_2018_33078_MOESM4_ESM.xlsx-LegMuscle-Unnamed_7
Caption: spanning 3,580 genes were located exclusively in one tissue (Fig. 7A,B and Supplementary Data **S1**)  Dataset 1
Genes (446): SCN1B, ACP1, DICER1, MYO6, CEP350, P2RX6, CLCN1, RALGAPB, DRD1, UCP3, RNF181, KCNQ4, SLC25A25, ZNF239, PFKFB3, PMM2, CAMK2D, SSX2IP, UVSSA, ATP2A1, VPS45, CARM1, LINGO1, ACTN3, ABCC1, NUDT5, CMYA5, PLSCR5, GRIP1, SEC31B, STRBP, MYO18A, PACS2, MEF2D, POLR3A, SEC11A, CEP85, AMPD3, LIMCH1, HECTD1, BCAS1, GLIS3, ABI1, BAG3, RILPL1, SYNPO2, MYLK4, DCAF12, DLGAP4, PLCD4, KCNS3, ASB15, TNIK, SEPTIN3, DGKI, ENOX2, PI16, SETD7, PPP2CA, TANC2, SEMA4D, METTL21C, USP19, VPS50, TSKS, LRP3, CAMK2G, OBSCN, KIAA1217, LNPK, SPTBN1, HJV, MEF2C, PDLIM3, DMD, KCNC1, UCKL1, PIKFYVE, KCNQ5, GOLGA4, HR, UNC93A, PTP4A2, ARFGAP2, PLPP7, PTGES3L, PFKM, HMGN3, ECI2, MYBPH, THG1L, CFAP100, CLASP2, CPT1B, AGFG1, PFKFB1, ZHX2, PIGG, UNC80, CDH15, PFKFB4, DUSP15, SLC10A6, EHBP1L1, PHKG1, LDB3, EMP2, ATXN7L2, CIB2, RYR1, FRMPD3, CTXN3, KCNN1, FBXO32, ANKRD35, PTPN23, TBC1D24, CLASP1, ROCK2, ABHD4, KPTN, CAPN3, TULP4, TANGO2, CFAP70, CSDE1, ATP11B, NEURL1, MTMR3, PHKB, PARVB, ANKRD10, WIPF3, CA14, PRKAG3, MARCHF10, AMPD1, MFN2, ITGA7, NF1, CAMK2B, DRP2, PHF24, DIAPH1, SEC14L5, TPT1, CCPG1, CFL2, PPP3CA, PDE4B, FOS, MARK3, MAP4, SLC8A3, GDAP1, GDPD5, SUN1, FRMPD4, PPIP5K1, TAF7L, MYO16, KCNJ12, COL11A2, NEB, PDE4C, MARK2, RIPOR2, CCNQ, RTN2, TRIM7, SACS, CPEB3, TTC24, FBXO31, DDI2, ZBTB20, TFDP2, TOM1L2, MYBPC2, HSF4, PIGF, PPARGC1B, TPM3, SLC25A17, PLIN5, CNTRL, WDR76, INVS, ATG13, COL23A1, PHOSPHO1, ZNF385D, CAMK2A, MYLK3, BTBD10, COQ8A, ARB2A, GALNT12, MAMSTR, FAM184B, TTLL11, PPP3CB, RCBTB2, PRMT7, CAPN7, WNK2, ROCK1, PGPEP1L, ATP10A, LPIN1, INPP5F, PRG4, OPN4, ALS2CL, POU2F1, R3HDM2, TXNL1, DYSF, MAP3K7CL, ASB10, SLC6A1, SLC7A10, SLC22A16, ANKRD37, SIX4, FLNC, MYOZ1, PRX, TNNT3, MYH15, SLC29A2, ALDOA, HYCC2, SPINK5, SLC25A13, NDEL1, PNCK, VAPA, ZNF696, PPM1J, KCNMA1, PHTF2, ACACA, SLC4A7, SORBS3, NRG4, NEXN, REEP1, CNEP1R1, BLCAP, ATP1A4, EPB41, STIM1, MICU3, MAST2, EPS15L1, VDAC3, SLCO5A1, IL15RA, TP63, HACE1, MTMR8, MYLK2, HELZ, ARPP21, NRAP, CD79B, KLHL25, MYOZ3, ANO5, RRAS, MYMK, SHOX2, ACHE, HHATL, SESTD1, HIPK1, MTCL3, MAPT, VIT, DCAF6, SOX6, PLCL2, KLHDC3, ATP11C, SRSF1, LRRFIP1, PHKA1, CACNG6, TEX261, FMNL1, CACNB1, CRAT, GREB1L, IP6K3, SYNE2, MYOM3, HMCN2, FAM13B, ADSS1, FRY, TMEM233, SERPINE1, FSD1L, CNKSR1, ALDH3A1, EYA4, RAPSN, FHIP1A, FXR1, DCUN1D5, TTC7B, SLC7A8, SLC41A3, SCN4A, EYA1, CILP2, OSBPL6, CHRNB1, SNAP23, CILP, IFT80, CLCN5, ABCC9, FHOD1, MPDZ, RDH5, RBFOX1, EPB41L5, TACC2, ITGB6, GPATCH8, PRPF19, RAPGEF1, CACNA2D1, DTD1, TNNT1, PDLIM5, PCNT, GPD2, SDHAF3, AKAP9, RAET1E, CDHR3, RTN3, MYBPC1, USP25, TMOD4, HOMER2, RAPGEF6, NTMT2, USP54, MAPRE3, SEMA6C, TPM2, PRRX1, WDR13, ASH2L, MUSK, DCLK3, ETV4, KLHL33, PGAM2, ENO1, PRKCA, PLP1, PIR, SLC35B1, HRC, DHRS7B, EGFR, PKM, CCDC93, EPS15, DHRS7, ADAMTS20, INTS13, MICU1, LRP4, FBXO8, TMBIM1, KDM6A, LVRN, BBS5, TEAD4, C2CD5, RELCH, RANBP2, PLIN1, CREM, ATL3, FILIP1, SPIRE2, EIF4G3, BCHE, NT5C2, SLC37A4, ACTN2, AK1, TRDN, MASP1, TTN, KLHL41, ZFAND5, VWA7, DNAJB6, NOS1, USP2, MAST4, LIMS1, GADL1, NEDD4L, ARRDC2, NOL3, SYCP2, IDE, FXR2, MYO18B, TMEM11, UBR4, TAOK3, KSR1, BOLL, BCL6, AHI1, ADCY2, KIF13A, CHRND, LMO7, PDLIM7, JPH1, THAP4, ATP2B1, AMOT, RBM24, CHRNA10, ZNF76, ARHGEF10L, LRRFIP2, BNC2, YWHAE, ATF3, VARS1, IBSP, CELF1, ARHGAP36

Column: 41598_2018_33078_MOESM4_ESM.xlsx-Liver-Unnamed_7
Caption: spanning 3,580 genes were located exclusively in one tissue (Fig. 7A,B and Supplementary Data **S1**)  Dataset 1
Genes (401): SYCP2L, ONECUT2, MAB21L3, IGF2BP1, HRCT1, MINAR1, IL1RN, MTARC2, CRLF1, FBN3, B3GALT1, ATP11C, ZP2, ZNF683, ABCC6, NEU2, SLC38A11, DSC1, MGST2, GSTZ1, DARS2, UNC5A, C2, DRC2, SERPINA7, SCARB1, XPC, ACSM1, IDO2, SPATA18, IDNK, UPB1, PGAP6, MORC4, TFR2, FADS2, NRCAM, ALDH8A1, RC3H1, LDLRAD1, MYO1B, PAPSS2, ELOVL2, CFAP52, DMXL2, CHPT1, TNIP3, TVP23A, CREM, MCF2L, GOLT1A, GRIK2, ABHD15, CFAP263, SLC38A4, NNAT, ELAPOR1, AQP8, THRB, SLC1A2, ANKMY1, NEK5, GYS2, TLR7, HYDIN, MYO18A, TSNAXIP1, KCNT2, BMPER, SLC10A1, A1BG, LPGAT1, ATP7B, AMDHD1, HMCN2, FAM20A, ALLC, VWCE, CCL20, GASK1A, NUP62, ABCC5, AGXT, APELA, CA3, SLC2A2, MTSS1, PPEF2, MASP1, RSPO2, MAP3K13, IL20RA, MIP, TP53I13, TEKT1, MROH5, ABCG8, A1CF, MOCOS, IL11, STEAP4, RAD21L1, SLC23A2, STXBP5L, ARHGEF6, PUDP, TMEM101, HHIP, SORBS2, PPP4R4, PROC, KLHL25, ABO, PIDD1, EXTL1, AGER, SLC17A2, HP, SEMA4F, TTC39C, MAP3K15, DNHD1, UGDH, GRIFIN, LEAP2, SLC38A12, C1QTNF1, EML4, GRB14, PLCXD1, CSAD, NPFFR2, GRAMD2A, SLC25A47, HSD17B7, ITIH3, SNCAIP, ABCA10, ALDH3A1, SEC16B, PRKAA2, KIAA0753, HSD3B7, PLA1A, ASPDH, REEP6, PRG4, CCDC180, ABCA6, NOL4L, MEPCE, ENO4, XDH, EPHA1, NINJ1, GPR176, SLC12A4, DCDC2, GCGR, AGR3, RNF43, AADACL3, MLXIPL, STAB2, INPP5A, DCTPP1, GP1BA, PPID, CFAP100, HSD17B10, ASIP, ACSBG1, NOTUM, ECT2L, TMEM254, EDN3, MASP2, PCK1, CERS6, NR1I3, ARHGAP1, FAM89A, ADRA1A, FGFR4, VWC2, MRS2, ATXN2, ACOX2, SLC7A2, TNC, APOH, LRRD1, SLC13A5, CLDN15, SLC22A23, SLC39A14, CERS4, RGN, CERS2, KLKB1, C4BPB, TRPM8, MBNL3, APOB, ABCB4, PTPRF, PCDH17, EPB42, PDE8B, HRG, NDRG2, HAPLN3, DHRS7, HYKK, DIO1, DNASE2B, ITIH4, ITIH2, EPPK1, SLC22A7, SIK3, KRAS, SPEF2, ESRP2, PKD2L1, ANXA13, ADAMTS13, ZNF592, ARHGEF19, GHR, R3HDM4, MAP2K5, PON2, NRXN3, CCDC102B, LRRIQ1, LYG2, TMEM106B, KCNN2, SEC14L2, RBP5, UBE2L6, GORASP1, SDC1, GALNT13, C6, TMEM45B, NNMT, DENND2A, GPLD1, SLC38A3, GALNT5, CEPT1, TBX3, LAMA3, SPTSSB, ITIH1, THPO, CAPSL, SCEL, SLC27A5, AFMID, BHMT2, ARG1, CATIP, CLEC9A, ROBO2, PAPLN, FN1, DIXDC1, FHAD1, LPIN1, DHCR7, PPP2R2B, TNNT3, MAT1A, SLC26A8, CLSTN3, C8G, GRK4, PDE6C, FLRT3, AFM, F2, ATP6V1C2, SLC8A3, CHL1, BAAT, CRYBG2, MSMO1, MFSD2B, C1S, IRF2BP2, CFAP43, MST1, N4BP2L1, RTL5, FRYL, PRLR, SLC68A1, PLA2G12B, HMGCS2, RALGPS2, PIPOX, NGEF, ROS1, FCGR2B, CFAP45, PKD1L2, ANO1, MFSD2A, PROX1, BCAR1, SDHAF4, SEMA4G, HAO1, HPN, CCDC159, ZBED3, LSS, SLC17A8, CCL16, KL, ADAMTS17, LEPR, CDHR4, CUX2, NRL, APOA5, MYB, ABCB11, PRR29, NECAB2, NUDT12, SHBG, MAPK13, PRPS2, SOAT2, F11, SLCO2B1, GCSH, NR1I2, TP53INP1, NAAA, TMEM150B, FTCD, TLE1, NR1H4, NSDHL, PFKFB1, MAMLD1, LMAN1, GALE, BPIFB1, SALL1, SLC25A48, TRIM6, COL18A1, NAE1, SERPINF2, SLC22A13, NPC1L1, TTLL6, CES4A, H6PD, TM6SF1, BTG2, NADK2, CREB3L3, SRD5A2, ERRFI1, STAT2, ABI3BP, ATP5MK, PCSK6, ABCA3, NYAP1, EDIL3, TMPRSS6, RNF145, GARIN1B, NPNT, HPSE2, SLC25A15, ARMC3, MYLK4, TBX4, KCNMA1, MLIP, DCDC2B, PEMT, TPPP2, SCN5A, DNAH6, CMKLR2, VWA3B, AGT, HKDC1, TTPA, GNG5, GPAM

Column: 41598_2018_33078_MOESM4_ESM.xlsx-Spleen-Unnamed_7
Caption: spanning 3,580 genes were located exclusively in one tissue (Fig. 7A,B and Supplementary Data **S1**)  Dataset 1
Genes (848): TRIM31, U2AF1L4, PDE4C, RIPK3, GP2, CYSLTR1, FCRL4, NFXL1, RALGPS2, TARS3, CCDC171, PHF21A, PSD4, CBL, GALNT6, ANGEL2, PGLYRP4, BLTP2, BRCA1, TUBB6, NR4A2, GCA, RHBDD1, HPSE, RAD51AP1, MICAL1, RELCH, IPO5, FAM111B, NDC80, UCP2, KBTBD8, ALOX15, MSH5, MTFR1, ZNF197, TIAM1, CCNJL, ST6GALNAC1, BCL2L14, XKRX, FMNL3, ZAP70, EPHA1, ETFB, ADGRE3, JDP2, CHIC1, SLC2A6, SLC17A9, DBNDD2, MSANTD1, SCIMP, NUMA1, TRMT13, ANO9, SLCO4A1, ZNF300, RAI14, OAS2, GINS1, GRIPAP1, HECA, ABCC5, YOD1, ZPBP2, SLC19A2, ITGAL, BAZ1A, MRC1, FMNL1, PROM1, GPR55, PSD2, ZGPAT, BORA, DOCK2, KNTC1, RAB11FIP1, GGT7, MAP4K4, SEPTIN4, IRAG2, RMND1, TBC1D8, CFP, RAD51, HIVEP3, LCP2, SPN, DPH2, DDB2, CCDC88B, NUP210, NIBAN3, PSTPIP1, RC3H1, MASTL, CELF2, CYRIB, MEI1, ZFR2, PHLPP2, TIMELESS, CRLF2, RASSF1, CBLB, BIRC6, STAM, LPCAT1, KIF6, UBA7, ARHGEF6, HDAC7, NSD3, GATA1, TLR8, SLC4A8, SLF1, LRRK1, SP140, STAT4, CENPA, IL7, FCAMR, RPS6KA1, KMT2C, KIF14, ZNF512, PREX1, TMEM26, PHF2, EPHA5, RAD18, PARPBP, GRK4, CD2, CNTRL, DRC2, ATAD2, EPB41, FCRL5, REEP2, ST6GALNAC2, AP4B1, TOMM34, ARRB2, TRIM9, SYNE1, SLC4A11, MATK, COL17A1, PTGS2, NCR3, KIF18B, PKMYT1, CD19, FBXO5, ARL5C, SCML4, OSBPL8, CCNB2, BRK1, KCNAB2, CORIN, ORAI2, RESF1, RUNDC3A, SYCE2, NUCB2, SEPTIN6, MMP19, SENP7, PDCD4, CLEC2A, SLC23A1, GHSR, FGD2, ANKLE1, MED15, PTPRC, IFI30, NRXN1, PLCG2, ARHGAP9, FNIP1, POLQ, ORC1, MAST1, SCN8A, TCF19, E2F7, HMCN1, RABGAP1L, GCSAM, DIP2B, TNFRSF13B, PTPN22, ATP10A, PEX16, GCSAML, CAB39L, P2RY12, BATF2, UBTD2, IDO1, HELLS, FCRLA, LUZP2, HAVCR2, AHI1, PIK3R1, DCK, FANCB, IGF2BP3, INPP5B, RYR3, SLA, JARID2, HDAC9, CIITA, NCF1, ABCA7, BUB1, MED17, C2CD5, CDCA2, LYST, RGS18, SLC36A1, UAP1, LEF1, ITGAX, FGD3, PCDHAC2, WDR3, ARF6, EIF4A1, DNMT3L, ELL2, ADAMTS18, PROKR2, SH2D1B, CRYBG2, DEPDC5, NCF2, MYBL1, SERPINB7, PCDH9, GRK6, RIPOR2, TLR1, GPR19, PBX4, MXD1, SLC13A4, SPAG5, TNFRSF18, TP73, NIPAL1, ACAP1, MYO9A, PLA2G2D, KCNK2, ABCC3, GRIFIN, DTNA, TPM2, FES, PRDM5, TTK, ADCY7, FYB1, RYR1, DOK2, CIT, LAG3, PSTPIP2, ARPC1B, TRAF3IP3, BPI, BCAT1, KRI1, MAMDC2, PRPS2, MS4A8, STK17B, EXOSC10, TUBGCP5, SRGAP1, LGALS12, CARD9, EXOSC4, NBEAL2, NIN, POU2F2, SULF1, FAM117A, GABRA2, LRP8, CCDC136, IL16, L3MBTL1, PLTP, BANK1, ASPM, NAA16, TTN, ALAS2, KEL, FOXP3, IL6, SLC7A6, CD6, GAB2, ATP8B4, PLK1, ABI1, MTMR1, PIGV, CD55, EMB, UNC5A, ZP3, CD300LF, KIF15, DGUOK, CLASP2, ESPL1, ECT2, PCYT1B, ADGRG6, ZNF711, THEMIS2, TNFRSF4, ACSL6, PPP1CC, CHRDL2, FANCD2, ARHGAP24, FCHO1, MGA, TNF, FYN, REM2, MPP3, NOS2, LLGL1, ROCK1, NTRK1, CD226, BLK, MALRD1, RBM47, CFAP91, CSF2RB, STIL, HELZ, CYTH4, MYO3A, CENPL, TRPM2, PAG1, SLC6A9, CCR8, GPR155, SP110, FCRL3, IL18RAP, RASGRP4, HCST, KIF2C, LAT, YPEL1, ANKUB1, WDR27, DEPDC1, ABCB1, AVIL, RGS19, SPDYA, SLC16A5, ZNF831, GARNL3, MX1, WAS, LYN, SLA2, RHBDL3, MCMBP, RUNX2, PIK3CD, PRR11, CR2, SV2A, TESPA1, SPC25, PAFAH2, IFNAR2, CPXM2, ADAM23, LYL1, POLD1, RFX3, CEP85L, NETO1, MAP4K2, CD180, TSPEAR, CENPN, VPS33A, SLC9A7, ADGRG5, LAT2, SEZ6L2, ADAR, PIEZO1, XKR5, ZBTB32, ADGRL1, GPCPD1, KIF23, DNMT1, GNA15, TAPBPL, TGIF2, CD22, GCK, CPNE9, ARHGAP45, NLRC3, NCAPD2, PLXNC1, DHRSX, TRERF1, CALHM3, NAIP, IKBKE, ARHGAP30, MCOLN3, CTC1, SLAMF6, KLHL6, AFF3, CASP1, DDX39A, ARHGAP22, RGS14, PHF19, BHLHA15, RAPGEF6, CFAP74, CTPS1, AKAP4, NTNG1, CDC6, TMEM120B, ANKRD44, MCOLN2, GLI1, SYTL1, NLRC5, TMEM156, GPATCH2, TUBB1, PLCB2, CARMIL2, CD200, GPR174, SPHKAP, CLSPN, KIAA0319, THEMIS, NUGGC, STK38, FGR, ABCA2, MYBL2, ARHGEF1, EDEM3, MYO1F, CENPK, LIME1, ARHGEF39, PIK3R5, ADGRE5, APLF, NPHS1, ATP6V1E2, IPO9, KLHL8, BUB1B, CIP2A, ICOS, RECQL4, TTC38, DOCK10, IRF4, POLI, CD244, KIF21B, TMEM106A, LYG2, RBMX2, TBXAS1, VSIG4, PRKCQ, BIN2, LOXL3, LMAN1L, ARHGAP17, SLC1A4, CEP135, DAPP1, ITGAM, REL, TLR10, CLEC9A, TLR9, PADI6, GZMM, RAD54B, WDFY4, SFI1, CAPN3, AKAP9, GNG2, STING1, NOL9, SLC11A1, MYH15, AURKB, BTN3A3, COL9A3, CHGA, ACTB, CD5, UTRN, CDH23, MED12L, GPR65, NUF2, PDLIM3, ADA2, ADCYAP1R1, SCAI, OGFRL1, ZNF821, CDC25C, XRRA1, IL22RA1, FLT3, EFCAB6, CAD, MCM8, IL12RB1, ACTN1, BRIP1, GRIA2, CPT1C, MYO9B, CD37, IL12RB2, ATAD5, DGKZ, ADGRG3, CDCA3, BTK, ZNF382, BLNK, ZGRF1, PELI1, CD84, CDKN3, CENPM, MYO5A, CEP55, TRAM2, FIGNL1, DLGAP5, CRACR2A, CYRIA, IL23R, SCN9A, NAALADL1, JAKMIP1, PRC1, FFAR2, SGO1, DYNC2H1, NBEA, LSP1, SELPLG, HHLA2, IKZF1, SYNGAP1, KCNQ5, ATP2A1, MSH4, TRMT2B, SKA3, FCRL6, LTV1, CD86, ATP2A3, ARHGAP5, C1QA, CENPE, IKZF2, HPS3, DENND1C, GAR1, CLEC4E, ARHGEF18, ADGRB3, CFAP57, ARMC12, MYH11, E2F8, ODAD1, RPS6KL1, CEP72, INPP5D, ABHD15, ZNF318, BMF, ATG16L2, C3AR1, IFI44L, TLDC2, RPAP1, ADD3, RNF44, SLC6A7, COG3, CSF1, POLE2, VASP, FCHSD1, GOLGB1, GDPD2, KIRREL3, GRIA4, SOCS7, ASTL, SLAMF7, NLRP3, ACOXL, CDC25B, TRPC4, CDC14A, RGS8, PLA2G6, PTN, DCT, ARAP2, CERK, TMC8, KCNMB3, BLM, PBK, ZZEF1, CHST3, TOP3A, AMPD3, NEIL3, ZBP1, TNFAIP3, IL7R, MYB, LCP1, SLC26A8, ANKRD24, AP1G2, TNC, LPXN, LPAR2, ZBTB2, SEPTIN1, MKI67, IL21R, MCPH1, DOCK11, FKBP14, PRKCD, NDST3, PRKCB, RASA2, CCR6, CHST11, KMT2A, TROAP, CCR9, ADAMTS8, HSH2D, KCTD19, PTP4A2, DGKA, STK26, UBE2J1, SHC3, TNFSF12, RASGEF1A, MIS18BP1, STAG3, SYK, TOX, BPTF, GNAT2, HK3, SLC38A5, ZNF496, PTPN4, TRAIP, IL9R, SH3BP1, CDH12, NPHP4, P2RY6, ATR, TTC7A, NDUFS2, CD79B, FOXN3, SHCBP1, ANK2, NLRP1, FOXM1, RECQL, CDCA7, TNS1, RELT, ST3GAL3, EML2, ACOD1, DNM1L, NAT9, ANKRD26, GRK2, PTK2B, CATSPER2, KMT2D, GMIP, TAP1, JCHAIN, CHAMP1, NFKBIZ, TCF7, MGAT3, ITPR3, FCN1, SNX20, BACH2, SLC9A5, CFAP58, PABPC1L, SLC18A1, MXRA8, ESYT1, SPNS1, CSTA, TIGIT, RNF213, LETM2, RAB44, ITGB7, MYO1G, MS4A1, TMEM71, TUB, ACP2, IFI44, RASGRP2, PLEKHM2, VSIG10L, SRSF12, COL23A1, SH2D1A, IL2RB, GIT2, CD74, CALHM4, PKIB, SLC7A10, TRPV2, SLC25A53, GTF2E2, RUFY4, ELF4, DOK3, C5AR2, MAP7D2, GINS2, EAF2, HCN3, FCRL1, ENAM, CDC7, EOMES, GPM6B, CENPT, APOBR, HFM1, RUNX1, SLC35D4, RASGRP1, ARHGAP25, CSGALNACT2, ERC2, DNAH7, PTPRE, ALOX5, PITPNM2, RAP1GAP2, TNFRSF25, PLD4, CD72, CD40, ATP10D, CCDC102A, ESYT3, UBASH3A, EFHB, TPBG, SLC4A7, CD274, FCGR2B, UGGT1, MILR1, IPCEF1, MAGOHB, CTXN3, ATP8B2, TLE4, ARHGAP33, POU2AF1, NCR1, MIS18A, PTGER4, PLEKHG2, DNMT3A, PIK3CG, AFF2, PIK3R6, RNASET2, DOCK9, NOTCH2, CD7
